Paper: PMC11592355
Gene lists read by software from the paper's tables and supplementary files (Rummagene). Names were converted to human gene symbols, whatever the organism studied; row order is not kept.

Column: biomolecules-14-01400.nxml-Table_4-Gene_Symbol
Genes (5): DKK1, MIEN1, PIK3R1, KRT19, GRB7
